Paper: PMC8416726
Gene lists read by software from the paper's tables and supplementary files (Rummagene). Names were converted to human gene symbols, whatever the organism studied; row order is not kept.

Column: ijbsv17p3554s1.pdf-2-gene
Caption: Supplementary figures and tables  Click here for additional data file
Genes (21): FTO, RBM15B, VIRMA, FMR1, YTHDC1, ELAVL1, LRPPRC, HNRNPC, ALKBH5, YTHDF1, METTL3, METTL14, WTAP, RBM15, ZC3H13, CBLL1, YTHDF3, YTHDF2, IGF2BP1, YTHDC2, HNRNPA2B1
